Source: Rummagene, which extracts columns of genes from supplementary tables. Genes are given as human symbols even where the study used another organism, and not in the table's order.

Genes (124): AGO2, AKAP6, ANKRD11, AP3D1, AREL1, ARL11, ASPM, ATP9B, B2M, BAGE3, BAGE5, BAIAP2, BBOX1, BTBD17, CAND2, CCZ1, CCZ1B, CDCA3, CENPF, CHIC1, COL6A1, COMP, COX20, CYCS, DHRSX, EOLA1, EOLA2, F5, FITM2, GPR161, H3C11, H3C12, HELLS, HMX1, HOXD8, ICAM3, IFI16, IL22RA2, IQUB, ITGB8, KATNAL1, KCNQ5, KIF24, KLF13, KLHL3, KMT2C, KNL1, LAPTM4B, LARP1, LEPROTL1, LGALS3, LHFPL3, LHX8, LIX1L, MCM10, MDN1, MLEC, MNT, MYO10, MYRF, NASP, NCKIPSD, NEIL3, NEURL3, NFE2L2, NKX3-2, NME4, OSBPL11, PABPC1, PABPC3, PBX1, PCLAF, PCNP, PITRM1, PLCXD1, PLOD2, PMP2, POLR2J2, POLR2J3, PON2, PPP1R10, PPP4R2, PTPRZ1, PYGO1, RAB3GAP2, RAD51, RADIL, RBM47, RCC1, RETREG1, RLIM, RNASE1, RNF19A, RRM1, SAA2-SAA4, SATB1, SCFD1, SGO2, SH3RF1, SIN3B, SKIC3, SLC1A3, SOX21, SPDYE2, SRSF6, SUGCT, TAB3, TADA3, TCF4, TDG, TNK2, TOP1, TRA2B, TSC2, UPK3BL1, USP1, USP16, VEPH1, VGLL4, VWF, WASHC4, WDR6, ZBTB1, ZNF22
Column: 41598_2025_86316_MOESM2_ESM.xlsx-Sheet_1-Table_S1_Intersection_of_up-regulated_differential_genes_with_results_of_Mendelian_randomization_analysis

Genes (322): AAAS, AASDHPPT, AASS, ABCB4, ABCB7, ABHD3, ACCS, ACOX2, ADAMTS15, ADGRL4, ADM, AEN, AFG3L2, AHCYL1, AIF1L, AKNA, ALPL, ANG, ANKHD1, ANKRD23, AP4M1, APC2, APOBEC3C, ARC, ARF1, ARHGAP4, ARL15, ARMC3, ASCC2, ATAT1, ATP5F1D, ATRAID, AZGP1, BCL7C, BMP1, BOC, BORCS8, BORCS8-MEF2B, BRCA1, BST2, C11orf96, C12orf76, C20orf96, CACNG1, CALR, CBX8, CCDC97, CCDC9B, CD180, CD38, CDCA5, CEBPD, CENPH, CEP135, CERS1, CFD, CHEK2, CHST14, CIRBP, CLEC2D, CORO1C, CORO7, COXFA4L3, CRIP1, CUL1, CYBRD1, DAB2IP, DBP, DDX19A, DDX19B, DENND2B, DERA, DIPK1A, DIPK2A, DISP1, DOCK2, DPP3, DUS3L, E2F6, EBI3, ELF4, ELL2, ERI1, ESM1, FASTKD4, FBXW8, FDXR, FLT3LG, FOXJ1, FRRS1L, G6PC3, GAB3, GANAB, GASK1A, GDF1, GDPD2, GGT5, GINS2, GLIPR2, GMFG, GPR82, GRHL3, GUCY1A1, H3C7, HAUS4, HMG20B, HMGA1, HNRNPF, HOXD11, HPRT1, HPS5, HPSE, HYCC1, IFI44L, IGDCC4, IGH, IL15RA, IL32, IL4I1, IL4R, INHBB, INPP5F, INPPL1, ISG15, ITFG1, ITFG2, ITGA7, JADE3, KCTD1, KCTD11, KIAA1671, KIZ, KLHL25, LAMB1, LAMP1, LIMD2, LIPG, LMAN1, LMNB2, LMO2, LMOD1, LOXL1, LPCAT1, LPCAT3, LRP2BP, LSP1, LY96, MAMDC4, MAPK7, MAPRE2, MBOAT1, MCM7, MEF2B, MGST1, MICAL1, MNS1, MORC4, MSRB1, MST1, MT1X, MTCP1, MVP, MZT1, NACA, NBPF20, NCALD, NCAPD3, NCF1, NDUFS4, NEMP1, NEXN, NFATC2, NFIC, NGDN, NGFR, NID2, NLRC5, NLRP11, NOL4L, NOL8, NOX4, NPC2, NPFF, NSUN7, NVL, NXT1, OCIAD1, PCDHB7, PCNX3, PDCD6, PDE9A, PGAM2, PGGHG, PID1, PIDD1, PILRB, PIP5K1B, PKP4, PLEKHA5, PLEKHB2, PLSCR3, POGLUT2, PPP1R16B, PRAM1, PRPF3, PRPSAP1, PRXL2C, PSMB7, PTGR2, PYCARD, RAB27B, RAB38, RACK1, RAD54B, RAD9A, RAI14, RASSF7, RBBP8, RBFOX2, RDH5, RELA, REV3L, REXO4, RFWD3, RGPD3, RGPD4, RGPD5, RGPD6, RGPD8, RIDA, RIN3, RNASEH2A, RNF114, RNF135, RNF213, RNF8, ROM1, ROMO1, RPLP2, RRP9, RTKN2, S100A4, S100B, SAE1, SAMD4A, SCARF2, SDF4, SELL, SHKBP1, SIRPB2, SLC10A3, SLC25A1, SLC25A15, SLC7A7, SLC8A3, SLX4IP, SMAD1, SMIM3, SNRPB, SNRPF, SPATA17, SPHK2, SRBD1, SRP19, STARD6, STK3, STMN1, STXBP2, SURF1, SYNJ1, SYTL3, SYTL4, TAF12, TCIRG1, TEP1, THOC6, TMCO4, TMED10, TMEM51, TMEM79, TMOD1, TNFRSF21, TNFSF13B, TOP3B, TP53I13, TP53I3, TRIM56, TRUB1, TSLIG3B, TSPO, TTC31, TTC38, TUBB6, UCN, VAT1, VAX2, VEGFA, VEZF1, WASHC1, WDR46, WDR49, WDR76, WDR81, XXYLT1, YJU2, ZC3H13, ZCWPW1, ZKSCAN7, ZMAT5, ZMYND15, ZNF107, ZNF275, ZNF300, ZNF311, ZNF324, ZNF410, ZNF444, ZNF649, ZNF76, ZNF816-ZNF321P, ZNF84, ZYX
Column: 41598_2025_86316_MOESM2_ESM.xlsx-Sheet_1-Unnamed_1

Genes (107): ABLIM3, ALDH1A1, ALS2CL, ANXA6, APEH, ARHGAP24, ARHGEF19, ARL17B, ARSG, ASAP2, ATP10D, ATP13A4, BEST1, CARMIL3, CAT, CCNI, CD1D, CDK2AP1, CDKN2D, CKAP4, CLIP2, CRACR2A, CREB1, CTDSPL, CTTN, DAGLB, DDRGK1, DNAJB5, DRC9, EIF3B, ENO2, FAAP24, FAM120B, FN3K, GOLGA8O, GP6, GSN, HIF1AN, HRK, ILRUN, IQSEC3, ITGA2, ITGB5, JAM3, JDP2, KIF16B, KLHL12, KMT5A, LGALS9B, MAD2L2, MAP1A, MAP4K2, MAPK1, MAPKAPK3, METTL26, MGLL, MTHFSD, MTURN, MYL9, NBL1, NCR1, NELFCD, NFRKB, NPAS2, NPIPB2, PDGFC, PEAR1, PFKFB3, PIGG, PKN1, PRKCD, PRKCQ, PRKCSH, PSMF1, RAB37, RAB5A, RASGRP3, RBM6, RHNO1, RINL, RPS6KA1, RRP36, SHARPIN, SIGMAR1, SLC25A3, SLC27A1, SLC44A1, SNRPB2, TFF3, TGIF1, TLR10, TMEM144, TMEM167B, TMEM268, TMEM45B, TOB1, TOGARAM2, TRIM10, U2AF1, UBA7, ZNF124, ZNF28, ZNF418, ZNF439, ZNF585A, ZNF680, ZNF816
Column: 41598_2025_86316_MOESM2_ESM.xlsx-Sheet_1-Unnamed_2

Genes (748): ABCA13, ABCA2, ACTL6A, ADAMTS5, ADAMTS6, ADGRG1, AEBP1, AFAP1L1, AGPAT5, AJUBA, AK3, ALDH16A1, ALDH5A1, ALDH6A1, ALG12, ALS2, AMH, ANGPT2, ANKFN1, ANKS1B, ANKZF1, ANP32A, ANP32B, ANTXR2, ANXA5, AP3B2, AP5M1, APOBEC3B, APOC1, APOE, APOL4, AQP1, ARGLU1, ARHGAP11A, ARHGAP11B, ARHGAP29, ARHGAP42, ARHGEF6, ARL5B, ARV1, ARX, ASIC4, ATF6B, AURKB, AXIN1, B3GAT2, BAZ1A, BCHE, BCL2L12, BCL6, BECN1, BEND6, BEST3, BMP2, BRINP1, BRIP1, BTN3A2, BTN3A3, BUB1, BUB1B, C1QA, C1QC, C1R, C1orf115, C1orf162, C1orf226, C3, C7orf57, CA3, CACYBP, CALCRL, CALM1, CALM2, CALM3, CAMKK1, CAMTA1, CAND1, CAPG, CARD16, CASD1, CASK, CASP1, CBFB, CCDC102B, CCDC167, CCDC80, CCNA2, CCNY, CD14, CD151, CD164, CD68, CD99, CDC20, CDC42EP4, CDC45, CDCA7L, CDCA8, CDH2, CDK1, CDK4, CDKN2B, CENPA, CENPE, CENPK, CENPM, CEP55, CERCAM, CFAP126, CFAP96, CFI, CHI3L2, CHL1, CHM, CHST9, CIMAP3, CIT, CKAP2L, CKS2, CLEC5A, CLIC1, CLTB, CNGA3, CNN3, CNTLN, COL28A1, COL4A1, COL4A2, COL8A1, COPE, COQ10B, CP, CPEB4, CPNE3, CPVL, CPXM1, CRACDL, CRISPLD1, CSPG4, CSRP2, CST3, CSTA, CXCL14, CXCL16, CXCR4, CYP20A1, CYTL1, DBF4, DCPS, DDA1, DDIAS, DDIT4, DDR1, DDX10, DDX39A, DDX39B, DDX60, DDX60L, DEAF1, DEPDC1B, DHX40, DIRAS1, DLGAP2, DLGAP5, DMRTC1, DMRTC1B, DNAAF3, DNAI3, DNAJB1, DNAJC24, DRAM1, DTL, DTX3L, DUSP6, DUSP7, DYNC1I1, DYNLT1, E2F5, E2F8, EDNRB, EEF1AKMT3, EFCAB3, EFNA2, EFNA4, EIF1AX, EIF2S3, EIF4A2, EIF4E, EIF4EBP1, EIF4ENIF1, ELAVL3, ELK1, ELN, ELOB, EMILIN1, EMP3, EN1, EN2, ENKD1, ENPEP, ENTPD6, ENTREP3, EPCIP, EPHA2, ERAP2, ERCC6L, ETV4, EVC, EXOC6B, EZH2, FAM13C, FAM234B, FANCE, FBXO2, FBXO5, FBXW7, FCGBP, FCGR3A, FCGR3B, FCGRT, FERMT3, FGFBP2, FHIP2A, FHL1, FIBIN, FIRRM, FJX1, FKBP10, FLNA, FMC1-LUC7L2, FNIP2, FOXD1, FOXD3, FOXM1, FREM2, FRMD4B, FZD7, GABBR1, GADD45G, GALNT18, GALR1, GARNL3, GAS2L3, GBE1, GBP2, GBP3, GBP5, GBX2, GCLC, GDF15, GFAP, GIMAP2, GINS1, GLIS2, GLIS3, GMNN, GNA12, GNAO1, GNB4, GPC2, GPR65, GPX7, GPX8, GRAMD2B, GRK7, GRN, GSX1, H2AC17, H2AC7, H2AZ2, H2BC9, H3C1, H3C10, H3C2, H3C3, H3C4, H3C6, H3C8, H4C11, HAS2, HAUS1, HAUS8, HES6, HEY1, HIF1A, HIVEP2, HJURP, HK2, HLA-A, HLA-B, HLA-C, HLA-DMA, HLA-DQA1, HLA-DQA2, HLA-DQB1, HLA-DRA, HLA-DRB1, HLA-DRB3, HLA-DRB4, HLA-DRB5, HLA-E, HLA-G, HMCN1, HMGN1, HMMR, HMOX1, HNF4G, HOXA1, HOXA10, HOXA4, HOXA5, HOXA7, HOXA9, HOXB2, HOXC6, HOXD10, HOXD3, HOXD4, HOXD9, HP, HPR, HS3ST3A1, HSD17B10, HSPA12A, HSPB1, HSPG2, IBSP, ID1, ID3, IDH3A, IFI30, IFI35, IGF2BP3, IGFBP1, IGFBP2, IGFBP3, IGFBP4, IGFLR1, IGSF5, IL7, IMPDH2, IQGAP2, IRF7, IRX1, IRX3, IRX5, ITGA4, ITGA5, JADE2, JAM2, KCNA2, KCND1, KCND3, KCTD12, KDELR1, KDELR2, KIAA0040, KIAA0513, KIF11, KIF14, KIF15, KIF18A, KIF18B, KIF20A, KIF23, KIF4A, KIFC1, KLHDC8A, KNTC1, LAMA5, LAMB2, LAP3, LAPTM5, LARGE1, LARP6, LBR, LCAT, LDLRAD3, LEFTY1, LEFTY2, LGALS3BP, LGALSL, LILRB1, LIMS1, LIMS3, LIN7A, LMNB1, LOC101927345, LOC102724250, LOX, LPL, LRP5, LRRC36, LRRC37A2, LRRC8A, LSM7, LTF, LUC7L2, LYPD1, LYPLA1, MAFB, MAFK, MAGED4, MAGED4B, MAK, MAN2B1, MAP3K6, MAPK1IP1L, MAPRE1, MARCKS, MARVELD3, MAT2A, MBLAC2, MCM2, MCM3, MCM5, MDFI, MDK, ME1, MELK, MEOX2, METRN, MEX3A, MFAP4, MGAM, MKLN1, MMP9, MNX1, MS4A4A, MSH5, MSI1, MSR1, MSTN, MTMR9, MVB12A, MYBL2, MYC, MYH6, MYH7, MYRIP, N4BP2, NACC1, NAPB, NAPRT, NBPF1, NBPF10, NBPF11, NBPF14, NBPF15, NBPF19, NBPF26, NBPF9, NCAPG, NCAPG2, NCAPH, NDC80, NDEL1, NDFIP2, NECTIN1, NEDD4, NEFM, NEU4, NIPA1, NIT1, NKG7, NMB, NMD3, NMI, NMRK1, NNMT, NOD2, NOL12, NOMO3, NONO, NOP53, NOTCH2, NPM1, NRXN1, NUDT1, NUF2, NUPR1, NUSAP1, ODC1, OIP5, OLIG2, OPA1, ORC1, OS9, P3H4, P4HB, PABPC1L, PABPC4L, PACSIN1, PBK, PCDHB11, PCDHB12, PCDHB13, PCDHB16, PCDHB9, PCDHGA10, PCDHGA4, PCDHGA8, PCNA, PCNT, PCOLCE, PCTP, PEDS1, PEDS1-UBE2V1, PGF, PGP, PHLPP2, PIK3R2, PIMREG, PITPNM3, PLA2G2A, PLA2G4C, PLAAT4, PLAU, PLBD2, PLEKHA4, PLEKHH3, PLP2, PLTP, PLVAP, PMM2, PNKD, PNMA3, POFUT1, POLB, POLD1, POLM, POU5F1B, PPIC, PPM1H, PPP1R12B, PPP1R14B, PPP1R18, PPP1R3B, PPP2R5A, PPP4C, PRC1, PRDX4, PRIM2, PRKX, PROS1, PRR11, PRRX1, PSMB8, PSMB9, PTK7, PTPRO, PTTG1IP, PTX3, PYGL, PYROXD1, RAB13, RAB1A, RAB31, RAB40C, RAD51AP1, RALA, RALGAPA1, RAP1GAP, RAP1GDS1, RBL1, RBM28, RBP4, RCN1, RECQL4, RENBP, RFXANK, RIMS2, RNASE3, RNASE6, RNF144A, RP2, RPE65, RPL22L1, RPN2, RPS21, RPS6KA4, RPS6KA5, RRM2, RTP4, RUVBL1, S100A11, S100A13, SAA1, SAA2, SAMD12, SAMD9, SAPCD1, SDSL, SEC11A, SEC61A1, SEC61A2, SEC61G, SELENOI, SELENON, SERPINA3, SERPINA5, SERPINH1, SF3B6, SFXN3, SH3GLB2, SHANK3, SHCBP1, SHD, SHOX2, SIX1, SIX4, SIX5, SKA1, SKA2, SLC15A3, SLC16A4, SLC2A10, SLC35F6, SLC47A2, SLC4A2, SLC66A2, SLC6A17, SLCO1C1, SMO, SNRPG, SNU13, SOCS7, SOX11, SOX9, SPARC, SPC24, SPC25, SPOCD1, SPRED1, SPSB4, SRCIN1, SRPX, SRPX2, SSR4, ST6GALNAC2, STAG2, STK24, STK32A, STMP1, STOX2, STUM, SULF2, SULT1C4, SV2B, SYCE2, SYNGR1, TACC3, TAGLN2, TAP1, TARS3, TAS2R5, TBX2, TCF7L1, TCIM, TEF, TFAP2A, TFPI, TGFB1I1, TGFBI, TIMP1, TIMP2, TIMP3, TIMP4, TJP1, TK1, TLN2, TLR2, TMEM100, TMEM198, TMEM255A, TMEM45A, TMEM71, TMSB15A, TMSB15B, TMT1B, TMX1, TNFRSF12A, TNFRSF19, TNFRSF1A, TNXB, TOLLIP, TOP2A, TP53, TPX2, TRAF3IP2, TRAPPC2, TREM1, TREM2, TRIB2, TRIM22, TRIM36, TRIM47, TRIM5, TRIM73, TRIP6, TRNP1, TSKU, TSPAN11, TSPAN6, TTC29, TTK, TXNIP, TYROBP, UBD, UBE2C, UBE2V1, UBE2V2, UBE2Z, UBTD2, UHRF1, UNC5A, UNC80, UNC93B1, USP12, USP18, VAMP8, VANGL2, VAPB, VCAM1, VCAN, VIM, VKORC1L1, VMP1, VPS36, VPS37D, VPS8, VSIG4, WAC, WDR90, WEE1, WLS, XPO1, XYLT1, ZBTB11, ZBTB42, ZFAND6, ZFP1, ZIC1, ZNF217, ZNF365, ZNF367, ZNF560, ZNF660
Column: 41598_2025_86316_MOESM2_ESM.xlsx-Sheet_1-Unnamed_3

Genes (6): C1QB, GPX3, LRRC8B, SNAPC5, SPI1, TRIOBP
Column: 41598_2025_86316_MOESM2_ESM.xlsx-Sheet_1-Unnamed_6

Genes (135): ABTB1, AJM1, ALDH1A3, ALDH8A1, ANKRD18A, ANLN, ASB2, ATP6V1E1, BAIAP3, BDKRB2, BLOC1S6, BMPR1B, BTBD16, C16orf89, C4A, C4B, C4B_2, CA14, CAPN3, CBR1, CDH1, CDK18, CELF6, CH25H, CLMN, CLUL1, CNN1, COL21A1, CYB5R2, DDHD2, DLX5, DMRT2, ELOVL7, ENDOU, ENPP4, ENPP6, ERLN, FA2H, FAAH, FAM174B, FBXL3, FKBP5, GAGE12B, GAGE12F, GAGE12G, GAGE12I, GAGE4, GAL3ST1, GALNT6, GCK, GJB1, GNG8, GPIHBP1, GPR3, HAPLN2, HSD11B1, IFT52, KCNIP4, KIAA0408, KIF1A, KRTAP4-1, LAMB3, LCNL1, LMO3, LRP2, MADD, MAFG, MAN2A2, MAP7, MGP, MPP2, MYO1D, NAGPA, NIPAL4, NKAPL, NR1D1, NRIP2, PAQR6, PDCD7, PDZD7, PGD, PHLPP1, PLPP2, PNPLA7, POMP, PPID, PRDM11, PRKACB, PRRG1, PRSS16, PRX, PSMD11, PTGDR2, QDPR, RASEF, RBP7, RELL1, RNF112, SCARA5, SEC24A, SELENBP1, SELENOT, SEMA3B, SERHL2, SH3TC2, SLC13A3, SLC31A2, SLCO1A2, SNX32, SNX5, SORCS2, SPINK7, STMN4, TAFA4, TCF25, TCF7, THRA, TMCO2, TMPRSS11E, TNNC2, TOMM40L, TTC21B, UBE2H, UBXN4, UGT8, USP51, VILL, WBP2NL, WDR35, YDJC, ZC3HAV1L, ZDHHC9, ZFYVE28, ZNF488, ZNF92
Column: 41598_2025_86316_MOESM2_ESM.xlsx-sheet2-Only_GSE4290_DEG_down; 41598_2025_86316_MOESM3_ESM.xlsx-Sheet_1-Table_S2_Intersection_of_down-regulated_differential_genes_with_results_of_Mendelian_randomization_analysis

Genes (223): ABHD8, ACOT7, ACSM1, ADAD2, ALDOA, AMER2, AMER3, APP, ARHGAP44, ARHGEF4, ARL4C, ASPDH, ATP1A2, ATP6V1C1, ATXN10, BAZ1B, BCAS4, BHMT, C1orf52, C8B, CA4, CACNA1C, CACNA1G, CALM1, CBX6, CCBE1, CCDC14, CCDC6, CCNK, CCNT1, CD8A, CDH10, CDH17, CDKL2, CELF4, CFAP298, CHRDL1, CHRFAM7A, CHRNA7, CLIP3, CLVS1, CNOT2, CNTN4, CNTNAP5, CORO2A, CPNE7, CPNE8, CRABP1, CRLS1, CSMD3, CTNNA2, CX3CL1, DDX24, DLX2, DNAJC13, DRP2, DSCAML1, DVL2, DYNLT3, EDIL3, EID2B, EID3, ELAVL2, ELK3, ENHO, ERF, ERICH3, FAM174A, FAXC, FBXO27, FFAR4, FGF12, FOXQ1, FSTL4, GABRA6, GABRG1, GABRG3, GAS7, GHITM, GORASP1, GPR17, GPR68, GPRIN1, GRIK3, GSTM5, HBP1, HCN1, HOOK1, HS6ST2, HSD17B6, HTR1E, HTR3B, IFNA21, IGF1, IL27, INTS15, ITGB1, KCNC1, KCNJ12, KCNJ18, KCNN1, KCNS1, KHDRBS2, KIF3A, KLHDC3, LHFPL5, LIN7B, LONRF2, LRG1, LRRC4, LRRC56, LRRTM2, LRRTM4, LTBP1, MAP1B, MAP2K4, MAP4, MAU2, MEAF6, MGAT4C, MGAT5B, MLIP, MPP7, MTURN, MUSTN1, MYL12A, NAP1L1, NDST3, NHSL3, NLK, NOTCH1, NPY5R, NR4A2, NTM, NTNG1, NTRK2, OGN, OXCT1, P2RY12, P4HA2, PAFAH1B1, PALM, PCDH19, PCDH20, PDCD4, PDS5A, PENK, PEX5L, PHF2, PIK3R1, PKP2, PLD5, PNMA2, PPFIA3, PRNP, PRRG3, PTPN5, PYGM, RALB, RASGRF1, RASL10A, RCBTB2, RFX1, RGS14, RIMS4, RNF130, RNF7, RPL10, RSPH9, SECISBP2L, SERPIND1, SH3BP4, SLC12A8, SLC13A5, SLC16A14, SLC16A7, SLC24A4, SLC2A3, SLC35F5, SLC39A14, SLC6A12, SLK, SMARCB1, SOX7, SPIN1, SPNS2, SPTB, ST6GAL2, ST6GALNAC5, STAT3, STIMATE, STIMATE-MUSTN1, SUMO3, SYCE1, TARS1, TEK, TMEM183A, TMEM218, TMEM268, TMEM74, TNIP1, TSPAN13, TSPAN7, TSTD1, TTC9, TTC9B, TUBB2A, TYRO3, VAT1L, WASF2, WDR19, YBX3, YWHAG, ZBTB1, ZCCHC8, ZDHHC8, ZIC1, ZMAT1, ZNF25, ZNF503, ZNF627, ZNF746, ZYG11B
Column: 41598_2025_86316_MOESM2_ESM.xlsx-sheet2-Only_GSE68848_DEG_down; 41598_2025_86316_MOESM3_ESM.xlsx-Sheet_1-Unnamed_1

Genes (88): AMACR, AMD1, AMZ2, ATP13A1, BICRA, BTNL8, CAVIN3, CCDC77, CCND2, CDA, CDC42BPB, CDH26, CELSR3, CERKL, CNRIP1, CYB5D2, DCLRE1A, DGCR2, DHRS9, ECHDC2, EXOC4, FBXO33, FCGR2C, FCRL5, FLOT1, FZD2, GARRE1, GSAP, HADH, HKDC1, HLA-DOA, IGFBP7, IRF2BPL, ITGA4, KANK3, KCNK13, KIR3DL2, LONP1, LRRC28, LRWD1, MANSC1, MARK2, MED16, MGAT5, MSL1, NCOA6, NLRP12, NOA1, NPLOC4, NR2F6, NSUN4, OPLAH, OR52N4, ORAI2, OSGEP, PDGFRB, PHOSPHO2, PIK3C2B, PKP4, PLIN4, PODN, PTGFR, RBM43, RGS12, RHOBTB3, RNF24, RPL22L1, SANBR, SCD5, SCNN1A, SLC25A16, SLC40A1, SRGN, SRPK1, TCP11L1, TEAD2, TFRC, TIGD7, TNFAIP6, TRIM14, TRPM6, TYW2, UGT2B17, USP48, VAMP5, VNN1, WDR41, ZFP30
Column: 41598_2025_86316_MOESM2_ESM.xlsx-sheet2-Only_MR_or_1; 41598_2025_86316_MOESM3_ESM.xlsx-Sheet_1-Unnamed_2

Genes (1013): AACS, ABCA1, ABCC12, ABCC8, ABCG4, ABHD4, ABR, ACKR1, ACKR3, ACOT4, ACTL6B, ACTR3B, ACTR3C, ACVR1C, ADAM11, ADAM17, ADAMTS19, ADAMTS8, ADAP1, ADARB2, ADCY5, ADCYAP1, ADGRA1, ADGRB2, ADGRL1, ADIRF, ADRA1B, AGAP2, AIFM3, AJAP1, AK5, AKAP5, ALDH1A2, ALKAL2, AMIGO1, AMN1, AMPH, ANKFY1, ANKRD29, ANKRD30B, ANKRD33B, ANKRD34A, ANKRD34C, ANO3, ANO4, ANO5, ANO6, ANXA1, ANXA3, AP1G2, AP2A2, APBB1, APLP1, ARF3, ARHGDIG, ARMCX5-GPRASP2, ARPC5L, ARPP19, ASIC2, ASPA, ASPNAT, ASS1, ASTN2, ATCAY, ATL1, ATOH7, ATP1A3, ATP1B1, ATP2B1, ATP2B3, ATP6V0A1, ATP6V1A, ATP6V1B2, ATP6V1G2, ATP8A2, ATPAF1, B3GALT2, B3GAT1, BCAS1, BCL11B, BDNF, BEGAIN, BEND4, BEX1, BEX2, BEX5, BFSP1, BICDL1, BIN1, BOK, BRI3BP, BRSK1, BRSK2, BSCL2, BSN, BTBD10, BTBD8, C11orf87, C11orf97, C14orf132, C1QTNF4, C1orf216, C2orf69, C2orf80, C3orf80, CA10, CA11, CABP1, CACNA1E, CACNA2D2, CACNA2D3, CACNB3, CACNG2, CACNG3, CADPS2, CALB1, CALB2, CALY, CAMK1G, CAMK2N1, CAMKV, CAMSAP3, CAMTA2, CAP2, CAPSL, CARMIL2, CARNS1, CARTPT, CBFA2T3, CBLN1, CBLN2, CBLN4, CBS, CBX7, CCDC110, CCDC177, CCDC3, CCDC68, CCDC92, CCK, CCNA1, CCSER1, CD200, CD55, CD74, CDC42, CDH12, CDH13, CDH18, CDH19, CDH8, CDH9, CDK5, CDK5R2, CEP170B, CEP85L, CERS5, CES4A, CFC1, CFC1B, CGREF1, CHAC1, CHD5, CHGA, CHGB, CHN1, CHRM1, CHSY3, CISD1, CKAP4, CKMT1A, CKMT1B, CLCA4, CLDN10, CLEC2L, CLEC4G, CLSTN1, CLSTN3, CLXN, CMBL, CMTM6, CNDP1, CNIH2, CNNM1, CNP, CNTN2, CNTN3, CNTN5, CNTN6, CNTNAP1, CNTNAP2, COCH, COL24A1, COL26A1, COMMD10, CORO1B, CORO6, COTL1, COX7A1, COX7B, CPLX1, CPLX3, CPNE5, CPNE6, CPNE9, CREB3L2, CREG2, CRH, CRHBP, CRIPTO, CRIPTO3, CROT, CRY2, CRYM, CTXN1, CX3CR1, CYB5A, CYFIP2, CYP26A1, CYP2C8, CYP46A1, CYP4X1, CYP4Z1, CYRIA, CYS1, DACH2, DBNDD2, DCAF12L2, DCLK1, DDN, DDX25, DGKB, DGKE, DHCR24, DLG2, DLG5, DLGAP3, DLK2, DLL1, DMTN, DNAAF5, DNAJC6, DNAL4, DNM1, DOC2A, DOCK3, DOK6, DPP10, DPYSL3, DRD1, DTNB, DUSP2, DUSP26, DUSP8, DYDC2, DYSF, EEF1A2, EEIG2, EFEMP1, EFNA3, EGR3, ELAPOR1, ELMO1, ELOC, ELOVL4, EMC8, EMX1, EMX2, ENAH, ENC1, ENO2, ENPP2, ENTREP2, EPB41L3, EPCAM, EPHA5, EPHA7, EPHB6, EPHX4, EPOP, ERC2, ERMN, ESYT3, ETNPPL, EVI2A, EXTL1, FABP3, FABP6, FADS2, FAIM2, FAM110C, FAM153A, FAM167A, FAM241A, FAM241B, FAM50B, FAM81A, FBXL12, FBXL15, FBXL2, FBXO11, FCHO1, FEZ1, FEZF2, FGF13, FHL2, FKBP1B, FNDC9, FOLH1, FOSB, FOXK1, FOXO3, FOXP2, FPGT-TNNI3K, FRAS1, FREM3, FRMPD2, FRMPD4, FSTL5, FXYD1, FXYD7, FZD9, GABARAPL1, GABBR2, GABRA1, GABRA5, GABRB1, GABRD, GABRG2, GALNT14, GALNT17, GALNT9, GALNTL5, GARIN5A, GAS1, GCOM1, GFRA2, GJB6, GLRA2, GLS2, GLT1D1, GLUL, GNAI1, GNG13, GNG3, GOLGA7B, GOT1, GP1BB, GPAT2, GPC5, GPM6A, GPR158, GPR22, GPR37, GPR62, GPR83, GPR88, GPRASP1, GPRASP2, GREM1, GREM2, GRIN1, GRIN2A, GRIN2B, GRIP1, GRM2, GRM3, GRM7, GRP, GSKIP, GSTO2, GUCY1B1, GUSB, HAPLN4, HAS1, HCFC1, HEBP2, HENMT1, HHATL, HHIP, HIGD1A, HLF, HMGCLL1, HNRNPA2B1, HOMER1, HPCA, HPCAL1, HPCAL4, HRK, HS3ST2, HS3ST4, HS6ST3, HSPA2, HSPB3, HTR2A, HTR2C, HTR5A, ICAM5, IFT80, IGIP, IGSF8, IL12RB2, IL17RD, IL1RAPL1, IMPG1, INA, INPP5J, INSM2, IPCEF1, IQSEC1, IQSEC3, IRAG2, IRF2BP2, ITPKA, IVNS1ABP, JAG1, JAKMIP1, JAKMIP3, JPH4, KANK2, KBTBD11, KCNA3, KCNA4, KCNG3, KCNH3, KCNH8, KCNJ1, KCNJ4, KCNJ6, KCNJ9, KCNK12, KCNK3, KCNK4, KCNK9, KCNV1, KCTD16, KCTD4, KIAA0232, KIAA0319, KIAA0930, KIF17, KIF1B, KIF21B, KIF3C, KIF5A, KIRREL3, KIT, KL, KLF8, KLHL1, KLHL2, KLHL26, KLHL32, KLK6, KRT222, KXD1, LAMP5, LANCL1, LDB3, LDOC1, LGI1, LGI3, LHPP, LINGO1, LINGO2, LIPA, LITAF, LMO7, LMTK1, LNX1, LPAR1, LPAR6, LPCAT4, LRFN2, LRFN5, LRP11, LRRC10B, LRRC2, LRRC3B, LRRC7, LRRC73, LRRC75A, LRRTM1, LRTM2, LY6E, LY6H, LYPD8, LZTS3, MACIR, MAGEE1, MAL, MAL2, MAP1LC3A, MAP2K1, MAP3K10, MAP7D2, MAPK9, MAST1, MAST3, MATK, MATN2, MCF2, MCF2L2, MCHR1, MCHR2, MCM6, MDH1, MDH2, MED26, MEF2C, MFSD2B, MGAT3, MICOS10, MICOS10-NBL1, MICU3, MIDN, MIGA1, MKX, MLLT11, MMP17, MOAP1, MOBP, MOG, MOXD1, MPC2, MPDU1, MPPED1, MRAP2, MRAS, MRPL23, MSANTD1, MSANTD3-TMEFF1, MTMR7, MTUS2, MYCBP2, NALF1, NAP1L2, NAP1L3, NAP1L5, NBEA, NBL1, NCEH1, NCSTN, NDN, NDRG3, NDRG4, NDUFAF4, NDUFB8, NDUFC2, NDUFC2-KCTD14, NECAB1, NECAB2, NECAP1, NEFH, NEFL, NEK4, NELL2, NES, NETO1, NEURL1, NEUROD2, NEUROD6, NGB, NGEF, NIFK, NINJ2, NIPSNAP3B, NKIRAS1, NLRP2, NNAT, NPAS1, NPAS4, NPM2, NPPC, NPTN, NPTX1, NPTX2, NPY, NPY1R, NRG3, NRG4, NRGN, NRIP3, NRN1, NRSN1, NSF, NSG2, NTNG2, NTSR2, NUAK1, NUDT14, NUP43, NUP54, NWD2, NXPH2, OCA2, OGDHL, OLA1, OLFM3, OPALIN, OPCML, OPRK1, OPTN, OR2L13, OTUD7A, P2RX5, P4HA1, PABPC1L2A, PABPC1L2B, PACSIN2, PAIP2B, PAK3, PAK5, PAK6, PALM2AKAP2, PANX2, PCCB, PCDH18, PCDH8, PCDHAC2, PCMT1, PCP4, PCP4L1, PCSK1, PCSK2, PDE1A, PDE1B, PDE2A, PDE4DIP, PDIA2, PDP1, PDXP, PDYN, PDZD4, PEG3, PELI3, PGAP4, PGBD5, PGM5, PHACTR3, PHF12, PHYHIP, PI4KA, PIN1, PKIA, PLA1A, PLCH1, PLCXD3, PLD3, PLEKHH1, PLK2, PLLP, PLP1, PLPPR3, PLPPR4, PLSCR1, PLXNB2, PM20D2, PNCK, PNMA6A, PNMA8A, PNMA8B, PNOC, POLR2F, POLR2M, POPDC3, POU6F2, PPEF1, PPFIA2, PPFIA4, PPL, PPM1J, PPP1R14A, PPP1R14C, PPP1R1A, PPP1R1B, PPP1R3F, PPP2R2D, PPP3CA, PRKAR1B, PRKAR2B, PRKCD, PRKCZ, PRKDC, PRMT8, PRODH, PRPH2, PRR18, PRRT3, PRSS2, PRSS3, PSD, PSD3, PSMA5, PTBP1, PTER, PTGDS, PTGER3, PTGS2, PTH2R, PTPN20, PTPN3, PTPRN, PTPRR, PTPRT, PVALB, PWWP3B, PXDC1, QPCT, RAB11A, RAB11FIP2, RAB11FIP4, RAB15, RAB26, RAB29, RAB33A, RAB3A, RAB3B, RAB4B, RALYL, RAP1GAP2, RAPGEF4, RAPGEFL1, RASD2, RASGEF1C, RASGRP1, RB1CC1, RBFOX1, RBFOX3, RBM11, RBM24, RBP1, RCAN2, REEP1, RELN, RERG, RERGL, RFK, RFPL2, RGS4, RGS7, RGS7BP, RHBDL1, RHOB, RIPPLY2, RIT2, RNF128, RNF175, RNF208, ROGDI, RPA1, RPH3A, RPL39L, RPRML, RSPO2, RSPO3, RTBDN, RTN1, RTN3, RTN4R, RTN4RL1, RTN4RL2, RUNDC3A, RUNDC3B, RUSC2, RXFP1, RYR2, RYR3, S100A1, S100A8, S1PR5, SCG5, SCN1B, SCN2A, SCN3B, SCN8A, SCOC, SCRT1, SDR16C5, SEC14L5, SEL1L2, SELE, SELENOM, SEMA3E, SEMA4D, SEPTIN5, SERPINI1, SERTM1, SGIP1, SGPL1, SGPP2, SH2D3C, SH2D5, SH3BGRL2, SH3BP1, SH3BP5, SH3GL2, SH3PXD2B, SHISA7, SHISA8, SHISAL1, SHTN1, SIAH3, SIDT1, SIGIRR, SKP1, SLC12A5, SLC17A6, SLC17A7, SLC1A2, SLC1A6, SLC22A15, SLC25A22, SLC25A3, SLC25A4, SLC26A4, SLC26A8, SLC27A2, SLC30A3, SLC32A1, SLC35F3, SLC39A10, SLC39A12, SLC45A1, SLC46A2, SLC4A3, SLC5A11, SLC6A1, SLC6A13, SLC6A15, SLC7A10, SLC8A2, SLC9A6, SLIT3, SLITRK1, SLITRK4, SMIM17, SMIM43, SMPX, SNAP25, SNAP91, SNCA, SNCB, SNPH, SNRPN, SNURF, SNX10, SOCS4, SORCS1, SORCS3, SOSTDC1, SOWAHA, SP4, SPHKAP, SPINT2, SPMIP6, SPOCK1, SPOCK3, SPRYD3, SPRYD7, SPTBN2, SST, SSTR1, ST6GALNAC6, STAMBPL1, STAR, STAT4, STEAP2, STK32C, STMN2, STOX1, STPG1, STX1A, STX1B, STXBP1, STYK1, SULT4A1, SUSD5, SV2A, SYN1, SYNDIG1, SYNGR3, SYNPR, SYP, SYS1, SYT1, SYT12, SYT3, SYT4, SYT5, SYT7, SYTL5, TAC1, TAC3, TAF4, TAFA1, TAFA2, TAGLN3, TANK, TBC1D30, TBL2, TBR1, TCEAL2, TCEAL7, TCERG1L, TCP1, TENM1, TENM2, TENM3, TESPA1, TET2, TEX29, THEMIS, THSD7B, THY1, TIMM13, TINCR, TIPE1, TLCD3B, TLCD4, TLL2, TMEFF1, TMEM121B, TMEM125, TMEM130, TMEM132D, TMEM151A, TMEM176B, TMEM178A, TMEM196, TMEM200A, TMEM235, TMEM266, TMEM272, TMEM35A, TMEM38A, TMEM59L, TMEM74B, TMEM8B, TNFSF9, TNIP3, TNNI3K, TNNT1, TOX2, TOX3, TP53INP1, TPBGL, TPD52L1, TPP1, TPPP3, TPRG1L, TRAPPC6B, TRHDE, TRIM4, TRIM59, TRIM9, TRPV6, TSPOAP1, TSPYL1, TSPYL2, TSPYL4, TTC7B, TUBA4A, TUBB4A, TUNAR, TYRP1, UBE2D2, UBE2QL1, UBXN1, UNC13C, UNC5D, UNC79, UQCR10, USP9X, VAMP2, VIP, VIPR1, VSNL1, VSTM2A, VSTM2L, VWA5B2, VWC2, WASF1, WDR13, WDR47, WFDC1, WIF1, WNK2, WNT10B, WSCD2, XK, XKR4, YES1, YJEFN3, YPEL4, YWHAZ, ZBTB18, ZCCHC12, ZDBF2, ZDHHC11, ZDHHC23, ZDHHC4, ZFR2, ZHX3, ZMAT4, ZNF292, ZNF382, ZNF384, ZNF385B, ZNF385D, ZNF44, ZNF536, ZNF540
Column: 41598_2025_86316_MOESM2_ESM.xlsx-sheet2-GSE4290_DEG_down_AND_GSE68848_DEG_down_NOT_MR_or_1; 41598_2025_86316_MOESM3_ESM.xlsx-Sheet_1-Unnamed_3

Genes (8): C1QB, FBXL16, GPX3, LRRC8B, SNAPC5, SPI1, TRIOBP, TSPYL5
Column: 41598_2025_86316_MOESM4_ESM.xlsx-Sheet1-Unnamed_3; 41598_2025_86316_MOESM5_ESM.xlsx-Sheet1-Unnamed_3

Paper: PMC11746978
